Paper: PMC7340874
Gene lists read by software from the paper's tables and supplementary files (Rummagene). Names were converted to human gene symbols, whatever the organism studied; row order is not kept.

Column: main.nxml--Unnamed_1
Caption: key words the ‘miRNA name’ of interest and ‘cancer’. The data are reported in **Table 2**  miRNAs role in cancer. The table shows miRNAs modulated by Resveratrol (Table 2A for up-regulated and Table 2B for down-regulated, respectively); their epigenetic mechanism in cancer is indicated along the bibliographic references. For full references refer to Supplementary file 1 Reference ListMechanismInhibits tumor growth, invasion and metastasis.CSF1CD151FASNSRCLower expressed in stage III and IV compared to I and II; suppresses cell migration and invasion.SIRT3IRS1Reduces cell migration and proliferation.BCL-2
Genes (6): CD151, CSF1, FASN, IRS1, SIRT3, SRC
